Paper: PMC8142890 (part 2 of 2)
Source: Rummagene, which extracts columns of genes from supplementary tables. Genes are given as human symbols even where the study used another organism, and not in the table's order.

Column: mmc7.xlsx-vRIC_WCP_24hpi_ratio-Gene_name
Genes (449): ABCF1, ACTB, ACTG1, ACTN4, ADAR, AFDN, AGO2, AHNAK, AKAP8, ALDOA, ALYREF, ANXA1, ANXA2, ANXA4, AP3D1, API5, ARHGEF1, ASH1L, ATP1A1, ATP5F1A, ATP5F1B, ATXN2, ATXN2L, BCLAF1, BICC1, BLMH, BRIX1, BTF3, C19orf33, CAPRIN1, CARHSP1, CAT, CCAR2, CELF1, CENPF, CFL1, CHTOP, CIRBP, CKAP4, CKAP5, CLASP2, CLIC1, CNBP, CPSF7, CSDE1, CTNNA1, DARS2, DAZAP1, DDX1, DDX17, DDX21, DDX28, DDX39B, DDX3X, DDX5, DDX50, DDX6, DHX15, DHX30, DHX9, DIDO1, DKC1, DSP, ECH1, EDF1, EEF1A2, EEF1G, EEF2, EIF1AX, EIF2A, EIF2S1, EIF3A, EIF3C, EIF3D, EIF3G, EIF4A1, EIF4A2, EIF4A3, EIF4B, EIF4G1, EIF4H, EIF5B, ELAVL1, EML4, ENO1, EPRS1, ERAL1, EWSR1, EZR, FAM120A, FARSA, FARSB, FASN, FASTKD2, FASTKD4, FAU, FBL, FBLL1, FKBP3, FLNA, FLNB, FMR1, FTSJ3, FUBP1, FUBP3, FUS, FXR1, FXR2, G3BP1, G3BP2, GAPDH, GEMIN5, GFM1, GIGYF2, GNG12, GNL3, GPS1, GRB7, GRSF1, GSTP1, GTPBP4, H1-2, H1-4, H1-5, H2AC14, H2BC13, H3C15, H4C1, HDLBP, HMGB1, HMGB2, HNRNPA0, HNRNPA1, HNRNPA2B1, HNRNPA3, HNRNPAB, HNRNPC, HNRNPD, HNRNPDL, HNRNPF, HNRNPH1, HNRNPH2, HNRNPH3, HNRNPK, HNRNPL, HNRNPM, HNRNPR, HNRNPU, HNRNPUL1, HNRNPUL2, HSD17B10, HSP90AA1, HSP90AB1, HSPA1B, HSPA5, HSPA6, HSPA8, HSPB1, HSPD1, HSPE1, IGF2BP1, IGF2BP2, IGF2BP3, ILF2, ILF3, JUP, KHDRBS1, KHSRP, KRT18, KTN1, LAD1, LARP1, LARP4, LARP4B, LARP7, LAS1L, LASP1, LDHA, LDHB, LIN7C, LMNA, LRPPRC, LRRC59, LSG1, LSM1, LSM14A, LSM14B, LSM2, LSM3, LYZ, MACROH2A1, MANF, MAP4, MARK2, MATR3, MBNL1, MDH2, MIF, MKI67, MOV10, MPHOSPH10, MRM1, MRM3, MRPL1, MRPL15, MRPL17, MRPL2, MRPL3, MRPL30, MRPL4, MRPL40, MRPL43, MRPL45, MRPL57, MRPS11, MRPS23, MRPS31, MRPS5, MRPS7, MSI2, MT-CO2, MTDH, MTPAP, MUC5AC, MYBBP1A, MYH9, MYOF, NARS1, NKRF, NMT1, NONO, NOP2, NPM1, NSUN2, NUCLEOLIN, NUFIP2, OAS3, OTUD4, PA2G4, PABPC1, PABPC4, PABPN1, PARP1, PARVA, PATL1, PCBP1, PCBP2, PDCD11, PDIA3, PEG10, PFN1, PGK1, PKM, PLEC, PPIA, PPP1CA, PPP1CB, PRDX1, PRDX6, PRKDC, PRPF8, PRRC2A, PRRC2C, PTBP1, PTBP2, PTBP3, PTCD1, PTCD3, PTMA, PUM1, PUM2, PURA, PURB, PYM1, QTRT1, RALY, RAN, RAVER1, RBM14, RBM15, RBM25, RBM27, RBM28, RBM3, RBM39, RBM4, RBM47, RBMS2, RBMX, RBMXL1, RO60, RPL10, RPL10A, RPL13, RPL13A, RPL14, RPL17, RPL18, RPL19, RPL22, RPL23A, RPL24, RPL27, RPL27A, RPL28, RPL29, RPL3, RPL30, RPL31, RPL32, RPL34, RPL35, RPL4, RPL5, RPL6, RPL7, RPL7A, RPL8, RPS10, RPS11, RPS13, RPS14, RPS15A, RPS16, RPS18, RPS19, RPS2, RPS20, RPS23, RPS24, RPS25, RPS26, RPS3, RPS3A, RPS4X, RPS6, RPS7, RPS8, RPS9, RPSA, RRBP1, RRP1B, RRP8, RRP9, RSL1D1, RTCB, S100A11, SAFB, SAFB2, SARNP, SARS2, SEC61B, SERBP1, SF3B2, SFPQ, SLC25A3, SLIRP, SLTM, SND1, SNRPB, SNRPD1, SNRPD2, SNRPD3, SNRPE, SNRPF, SNRPG, SNU13, SP140L, SPATS2L, SPEN, SPTAN1, SPTBN1, SRP14, SRP19, SRPK1, SRPRA, SRPRB, SRRM2, SRSF1, SRSF10, SRSF2, SRSF3, SRSF4, SRSF5, SRSF6, SRSF7, SRSF8, SRSF9, SSB, SSBP1, STAU1, STRBP, SUMO1, SUMO2, SUMO3, SYNCRIP, SYNE1, SYNE2, TAF15, TARDBP, TBL2, TCEA1, TCOF1, TFB1M, TFB2M, THRAP3, TIA1, TIAL1, TKT, TMA7, TMSB4X, TOP1, TOP2A, TOP2B, TOP3A, TPI1, TRA2A, TRA2B, TRIM25, TRIM56, TRMT2A, TSLIG3A, TUBA1C, TUBB, TUBB4B, U2SURP, UBAP2L, UPF1, USP10, UTP15, VARS1, VAT1, WDR43, XRCC5, XRCC6, XRN1, XRN2, YBX1, YBX3, YLPM1, YTHDC2, YWHAZ, ZC3H11A, ZC3HAV1, ZFR, ZNF326, ZNF598, ZNF638, ZNFX1

Column: mmc4.xlsx-SARS2_regulated_RBPome_cRIC_24h-Gene_name
Caption: regulated by SARS-CoV-2, 123 possessed differential phosphorylation sites and 62 possessed differential ubiquitination sites (**Table S3**)  Table S3. Posttranslational modification mapping to cellular RBPs, related to Figure 2The cRIC data was cross-referenced to phospho-proteomic and ubiquinomic datasets reported by Bouhaddou et al. (2020), Klann et al. (2020), and Stukalov et al. (2020)
Genes (322): ABCF2, ACIN1, ACTA1, ADAR, AHNAK, AHNAK2, ANKRD17, ANXA2, API5, APOBEC3F, ARF5, BCLAF1, BICC1, BOP1, BYSL, C11orf68, CASC3, CAST, CCDC124, CCDC59, CEBPZ, CHLSN, CHTOP, CIRBP, CNBP, CNOT1, CPEB4, CPSF6, CPSF7, CSDE1, CSTF2T, CSTF3, CTTN, CUL9, DDX1, DDX10, DDX31, DDX39B, DDX3X, DDX42, DDX47, DDX5, DDX56, DDX6, DDX60L, DHX30, DHX8, DKC1, DRG1, DSC3, DUSP11, EBNA1BP2, EBP, EEF1D, EEF1G, EEF2, EIF2S1, EIF3C, EIF3D, EIF3E, EIF3G, EIF3L, EIF4A1, EIF4A2, EIF4A3, EIF4B, EIF4E, EIF4G1, EIF4G2, EIF4H, EIF5A2, EPHB6, EPPK1, ERAL1, ESRP1, ESRP2, EXOSC2, EZR, FAM120A, FAM50A, FASTKD2, FCF1, FLNA, FMR1, FNDC3B, FUBP1, FUS, FXR1, FXR2, G3BP2, GAR1, GEMIN5, GIGYF2, GJB7, GNL3L, GRSF1, GSPT1, GTPBP1, H2AC14, H2BC13, H3C15, HABP4, HACD3, HDLBP, HELZ, HNRNPA1, HNRNPA1L2, HNRNPA2B1, HNRNPA3, HNRNPAB, HNRNPC, HNRNPD, HNRNPDL, HNRNPH1, HNRNPK, HNRNPL, HNRNPLL, HNRNPR, HNRNPUL1, HSP90AB1, HSPA1B, HSPA6, HSPA8, IGF2BP1, IGF2BP2, IGF2BP3, IMP4, KHDRBS3, KHSRP, KRT18, KRTAP13-1, LARP1, LAS1L, LASP1, LGALS4, LSM14A, LSM14B, LSM4, MAP3K20, MAP4, MBNL2, MDH2, METTL16, MEX3C, MEX3D, MOV10, MPHOSPH10, MRM1, MRPL13, MRPL23, MRPL3, MRPL37, MRPS23, MRPS31, MRPS5, MRPS7, MRTO4, MTDH, MYBBP1A, MYH9, NCBP3, NCOA5, NHP2, NOL9, NONO, NOP16, NSA2, NXF1, OTUD4, PA2G4, PABPC1, PABPC4, PATL1, PDIA3, PEBP1, PEG10, PES1, PFN1, PNN, POLR2A, POLR2B, POLRMT, PPAN, PPIA, PPIB, PPIG, PPP1R3A, PRDX1, PTCD1, PUM2, PURB, PYM1, QKI, R3HDM1, R3HDM2, RAMAC, RBM12, RBM12B, RBM15, RBM15B, RBM27, RBM28, RBM3, RBM33, RBM39, RBM45, RBM47, RBM7, RBM8A, RBMX, RBMXL1, RC3H1, RNPS1, RPF2, RPL17, RPL24, RPL34, RPL35, RPLP0, RPS10, RPS11, RPS12, RPS14, RPS15, RPS15A, RPS16, RPS18, RPS19, RPS2, RPS20, RPS24, RPS26, RPS27L, RPS28, RPS3, RPS5, RPS6, RPS7, RPSA, RPUSD4, RRP1, RRP15, RRP36, RRP8, RSL1D1, SAFB, SAFB2, SAMD9, SAP18, SARNP, SECISBP2, SECISBP2L, SERBP1, SERPINB12, SND1, SNRNP70, SNRPG, SNW1, SON, SPATS2, SPATS2L, SPEN, SPOUT1, SQSTM1, SRRM1, SRRT, SRSF1, SRSF2, SRSF5, SRSF6, SRSF7, SRSF9, SSBP1, STAU1, STAU2, SUB1, SUMO1, SUPT6H, SYNCRIP, TARDBP, TFB2M, THRAP3, TNPO2, TNRC6B, TRA2A, TRA2B, TRIM25, TRIM56, TRMT10C, TRMT112, TRMT1L, TSLIG3B, U2AF1, U2AF2, UBAP2, UBAP2L, UNK, UPF1, USP10, UTP11, UTP18, UTP20, UTP3, VARS1, YLPM1, YTHDC1, YTHDC2, YTHDF2, YTHDF3, YWHAZ, ZC3H11A, ZC3H14, ZC3H18, ZC3H7A, ZC3H7B, ZC3H8, ZC3HAV1, ZCCHC17, ZFP36, ZFP36L2, ZNF622, ZNFX1

Column: mmc5.xlsx-all_proteins-names
Caption: at 8 and 24 hpi. Our analysis distinguished eight RBP response profiles (Figure 3A; **Table S4**)  Table S4. Classification of RBPs by RNA-binding responses to SARS-CoV-2 infection, related to Figure 4The different protein clusters were obtained by comparing the 8hpi/mock and 24hpi/8hpi fold-change of each RBP
Genes (743): AATF, ABCF1, ABCF2, ABT1, ACIN1, ACTA1, ACTB, ACTN4, ADAR, AGO2, AHNAK, AHNAK2, AKAP1, AKAP8, AKAP8L, ALDOA, ALYREF, AMHR2, ANKHD1, ANKRD17, ANXA11, ANXA2, ANXA4, API5, APOBEC3B, APOBEC3F, AQR, ARF5, ATP5F1A, ATP5F1B, ATXN2, ATXN2L, BCAP31, BCLAF1, BICC1, BMS1, BOP1, BRIX1, BTF3, BYSL, BZW1, BZW2, C11orf68, C1orf35, CAPRIN1, CAPZB, CASC3, CAST, CCAR2, CCDC124, CCDC137, CCDC59, CCDC9, CCDC9B, CDSN, CDV3, CEBPZ, CELF1, CFL1, CHERP, CHLSN, CHTOP, CIRBP, CKAP4, CLIC1, CNBP, CNOT1, CNOT4, CPEB4, CPSF4, CPSF6, CPSF7, CSDE1, CSTF1, CSTF2, CSTF2T, CSTF3, CTSD, CTTN, CUL9, CYBA, CYP4F12, DAZAP1, DCAF13, DDX1, DDX10, DDX17, DDX18, DDX21, DDX24, DDX27, DDX28, DDX31, DDX39B, DDX3X, DDX42, DDX43, DDX47, DDX5, DDX50, DDX51, DDX52, DDX54, DDX56, DDX6, DDX60L, DHX15, DHX30, DHX36, DHX57, DHX8, DHX9, DIMT1, DKC1, DNTTIP2, DRG1, DSC3, DSP, DUSP11, EBNA1BP2, EBP, EDF1, EEF1D, EEF1G, EEF2, EIF1AX, EIF2A, EIF2S1, EIF3A, EIF3C, EIF3D, EIF3E, EIF3G, EIF3J, EIF3L, EIF4A1, EIF4A2, EIF4A3, EIF4B, EIF4E, EIF4ENIF1, EIF4G1, EIF4G2, EIF4G3, EIF4H, EIF5A2, EIF5B, ELAVL1, ENO1, EPHB6, EPPK1, ERAL1, ESF1, ESRP1, ESRP2, EWSR1, EXOSC10, EXOSC2, EZR, FAM120A, FAM120C, FAM184B, FAM50A, FARSA, FARSB, FASN, FASTKD2, FASTKD4, FBL, FBLL1, FCF1, FGFR2, FIP1L1, FLNA, FLNB, FMR1, FNDC3B, FSCN1, FTSJ3, FUBP1, FUBP3, FUS, FXR1, FXR2, FYTTD1, G3BP1, G3BP2, GAPDH, GAR1, GEMIN5, GIGYF2, GJB7, GNL2, GNL3, GNL3L, GPATCH4, GRB7, GRSF1, GSPT1, GSTP1, GTPBP1, GTPBP4, H1-4, H2AC14, H2BC13, H3C15, H4C1, HABP4, HACD3, HDLBP, HELZ, HELZ2, HMGB1, HMGB2, HNRNPA0, HNRNPA1, HNRNPA1L2, HNRNPA2B1, HNRNPA3, HNRNPAB, HNRNPC, HNRNPD, HNRNPDL, HNRNPF, HNRNPH1, HNRNPH2, HNRNPH3, HNRNPK, HNRNPL, HNRNPLL, HNRNPM, HNRNPR, HNRNPU, HNRNPUL1, HNRNPUL2, HSP90AA1, HSP90AB1, HSPA1B, HSPA5, HSPA6, HSPA8, IGF2BP1, IGF2BP2, IGF2BP3, ILF2, ILF3, IMP3, IMP4, JUP, KHDRBS1, KHDRBS3, KHSRP, KRI1, KRR1, KRT18, KRTAP13-1, KTN1, LARP1, LARP1B, LARP4, LARP4B, LARP7, LAS1L, LASP1, LDHA, LDHB, LGALS3, LGALS4, LMNA, LRPPRC, LRRC47, LRRC59, LSM14A, LSM14B, LSM2, LSM3, LSM4, LSM8, LUC7L2, LYAR, MAK16, MAP3K20, MAP4, MATR3, MBNL1, MBNL2, MBNL3, MDH2, METTL16, MEX3C, MEX3D, MFAP1, MGST1, MGST3, MKI67, MKRN2, MND1, MOV10, MPHOSPH10, MRM1, MRPL1, MRPL13, MRPL15, MRPL2, MRPL23, MRPL3, MRPL37, MRPL4, MRPL41, MRPL42, MRPL43, MRPL45, MRPL51, MRPS11, MRPS18A, MRPS23, MRPS31, MRPS5, MRPS7, MRPS9, MRTO4, MSI2, MT-CO2, MTDH, MTHFSD, MTPAP, MTREX, MUC5AC, MYBBP1A, MYEF2, MYH14, MYH9, NAA15, NACA, NAF1, NAT10, NCBP3, NCOA5, NGDN, NHP2, NIFK, NKRF, NME2, NMT1, NOB1, NOC2L, NOC3L, NOC4L, NOL10, NOL11, NOL6, NOL8, NOL9, NOLC1, NONO, NOP14, NOP16, NOP2, NOP53, NOP56, NOP58, NOP9, NPM1, NSA2, NSUN2, NSUN5, NUCLEOLIN, NUDT21, NUFIP2, NXF1, OAS3, OTUD4, PA2G4, PABPC1, PABPC4, PABPN1, PARP1, PARP12, PATL1, PCBP1, PCBP2, PDCD11, PDIA3, PEBP1, PEG10, PES1, PFN1, PGK1, PHB2, PHF5A, PKM, PLEC, PNN, POLDIP3, POLR2A, POLR2B, POLRMT, POP1, PPAN, PPHLN1, PPIA, PPIB, PPIE, PPIG, PPIL4, PPIP5K2, PPP1CA, PPP1R10, PPP1R3A, PRDX1, PRDX4, PRDX6, PRKDC, PRPF8, PRRC2A, PRRC2B, PRRC2C, PSPC1, PTBP1, PTBP2, PTBP3, PTCD1, PTCD3, PTDSS1, PTPN2, PUF60, PUM1, PUM2, PUM3, PURA, PURB, PWP2, PYM1, QKI, QTRT1, R3HDM1, R3HDM2, RAB1A, RAB23, RAB5C, RAB6A, RAB7A, RACK1, RALY, RAMAC, RAN, RAVER1, RBFOX2, RBM10, RBM12, RBM12B, RBM14, RBM15, RBM15B, RBM19, RBM22, RBM25, RBM27, RBM28, RBM3, RBM33, RBM34, RBM38, RBM39, RBM4, RBM41, RBM42, RBM45, RBM47, RBM4B, RBM5, RBM6, RBM7, RBM8A, RBMS1, RBMS2, RBMX, RBMXL1, RBPMS, RC3H1, RC3H2, RCC2, RNMT, RNPS1, RPF1, RPF2, RPL10, RPL10A, RPL11, RPL13, RPL13A, RPL14, RPL15, RPL17, RPL18, RPL18A, RPL19, RPL21, RPL22, RPL23, RPL24, RPL26L1, RPL27, RPL27A, RPL29, RPL3, RPL30, RPL31, RPL32, RPL34, RPL35, RPL37A, RPL4, RPL5, RPL6, RPL7, RPL7A, RPL7L1, RPL8, RPLP0, RPS10, RPS11, RPS12, RPS13, RPS14, RPS15, RPS15A, RPS16, RPS18, RPS19, RPS19BP1, RPS2, RPS20, RPS23, RPS24, RPS25, RPS26, RPS27L, RPS28, RPS3, RPS3A, RPS4X, RPS5, RPS6, RPS7, RPS8, RPS9, RPSA, RPUSD4, RRBP1, RRP1, RRP12, RRP15, RRP1B, RRP36, RRP8, RRS1, RSL1D1, RTCB, SAFB, SAFB2, SAMD4B, SAMD9, SAP18, SARNP, SCAF11, SDAD1, SEC61B, SECISBP2, SECISBP2L, SELENOI, SERBP1, SERPINB12, SERPINB2, SF1, SF3A1, SF3A3, SF3B1, SF3B2, SF3B4, SF3B6, SFPQ, SHFL, SLBP, SLC25A3, SLC25A5, SLC25A6, SLIRP, SLTM, SMNDC1, SND1, SNRNP70, SNRPB, SNRPC, SNRPD1, SNRPD2, SNRPD3, SNRPE, SNRPF, SNRPG, SNW1, SON, SPATS2, SPATS2L, SPCS1, SPCS2, SPEN, SPOUT1, SPTBN1, SQSTM1, SRFBP1, SRP9, SRRM1, SRRM2, SRRT, SRSF1, SRSF10, SRSF2, SRSF3, SRSF4, SRSF5, SRSF6, SRSF7, SRSF8, SRSF9, SSB, SSBP1, STARD3, STAU1, STAU2, STRAP, STRBP, SUB1, SUGP1, SUGP2, SUMO1, SUMO2, SUMO3, SUPT5H, SUPT6H, SURF4, SURF6, SYF2, SYNCRIP, TAF15, TAGLN2, TARDBP, TCOF1, TFB2M, THRAP3, THUMPD1, TIA1, TIAL1, TKT, TMEM263, TMPO, TNPO2, TNRC6B, TOP1, TOP2A, TOP3B, TRA2A, TRA2B, TRAF7, TRIM25, TRIM56, TRMT10C, TRMT112, TRMT1L, TRNAU1AP, TSLIG3A, TSLIG3B, TUBA1A, TUBB, TUBB4B, TUT7, U2AF1, U2AF2, U2SURP, UBA52, UBAP2, UBAP2L, UBTF, UNK, UPF1, UPF2, URB1, USP10, USP36, UTP11, UTP14A, UTP15, UTP18, UTP20, UTP3, UTP4, VARS1, VDAC1, WDR3, WDR33, WDR36, WDR43, WDR46, WDR75, XPO5, XRCC5, XRCC6, XRN1, XRN2, XYLT1, YARS2, YBX1, YBX3, YLPM1, YTHDC1, YTHDC2, YTHDF1, YTHDF2, YTHDF3, YWHAE, YWHAZ, ZC3H11A, ZC3H14, ZC3H15, ZC3H18, ZC3H4, ZC3H7A, ZC3H7B, ZC3H8, ZC3HAV1, ZCCHC17, ZCCHC3, ZCCHC8, ZCCHC9, ZFP36, ZFP36L2, ZFR, ZNF207, ZNF326, ZNF622, ZNF638, ZNFX1, ZRANB2

Column: mmc5.xlsx-Group1_Red-names
Genes (10): ABCF2, ACIN1, KHDRBS3, LSM4, MDH2, PTCD1, RTCB, SNRNP70, SNRPG, SRRM1

Column: mmc5.xlsx-Group2_Pink-names
Genes (105): API5, BCLAF1, C11orf68, CASC3, CAST, CHTOP, CIRBP, CPSF7, CSTF2T, DDX1, DDX31, DDX39B, DDX3X, DDX42, DDX60L, EIF3G, EIF4A1, EIF4A2, EIF4A3, EIF4B, EIF4E, EIF4G1, EIF4G2, EIF4H, FLNA, FUBP1, FUS, FXR1, FXR2, GAR1, GNL3L, GTPBP1, HNRNPA1, HNRNPA1L2, HNRNPA2B1, HNRNPA3, HNRNPD, HNRNPDL, HNRNPH1, HNRNPL, HNRNPLL, HNRNPR, HNRNPUL1, KHSRP, NXF1, OTUD4, PA2G4, PABPC1, PABPC4, PATL1, PDIA3, PEBP1, PNN, PPIG, PPP1R3A, PUM2, RAMAC, RBM12, RBM12B, RBM15, RBM15B, RBM27, RBM39, RBM45, RBM47, RBM8A, RBMX, RBMXL1, RNPS1, RPL17, RPL34, RPLP0, RPS12, RPS28, SAFB, SAP18, SARNP, SERPINB12, SPATS2, SPEN, SRRT, SRSF1, SRSF2, SRSF5, SRSF6, SRSF7, SRSF9, SUMO1, THRAP3, TNPO2, TRA2B, TRIM25, TRIM56, TRMT112, TSLIG3B, U2AF2, VARS1, YLPM1, YTHDC1, ZC3H11A, ZC3H18, ZC3H8, ZC3HAV1, ZNF622, ZNFX1

Column: mmc5.xlsx-Group3_DarkGrey-names
Genes (9): ARF5, CPSF6, CTTN, GEMIN5, LGALS4, MYH9, PPIA, PRDX1, SQSTM1

Column: mmc5.xlsx-Group4_Green-names
Genes (7): EIF5A2, LSM14B, METTL16, RPS2, RPS24, SECISBP2L, SUPT6H

Column: mmc5.xlsx-Group5_Purple-names
Genes (16): ACTA1, AHNAK, AHNAK2, ANXA2, FAM50A, H2AC14, H2BC13, H3C15, HSPA1B, KRT18, KRTAP13-1, LASP1, NCBP3, SAFB2, SECISBP2, SSBP1

Column: mmc5.xlsx-Group6_Orange-names
Genes (14): CNOT1, DRG1, DUSP11, HACD3, HNRNPC, IMP4, MBNL2, MRPS31, MTDH, RPL24, RPS10, RPS11, SAMD9, USP10

Column: mmc5.xlsx-Group7_Brown-names
Genes (110): ANKRD17, APOBEC3F, BICC1, BOP1, BYSL, CCDC124, CCDC59, CEBPZ, CPEB4, CSTF3, CUL9, DDX10, DDX47, DDX56, DHX30, DKC1, DSC3, EBNA1BP2, EBP, EIF3D, EIF3E, EIF3L, EPHB6, ERAL1, ESRP1, ESRP2, EXOSC2, FASTKD2, FCF1, FNDC3B, G3BP2, GIGYF2, GJB7, GRSF1, HABP4, HDLBP, HELZ, IGF2BP3, LARP1, LAS1L, MAP3K20, MEX3C, MEX3D, MOV10, MPHOSPH10, MRM1, MRPL23, MRPL3, MRPS23, MRPS7, MRTO4, MYBBP1A, NCOA5, NHP2, NOL9, NOP16, NSA2, PES1, POLR2A, POLRMT, PPAN, PURB, QKI, R3HDM1, R3HDM2, RBM28, RBM7, RC3H1, RPF2, RPS14, RPS15, RPS15A, RPS19, RPS20, RPS26, RPS27L, RPS3, RPS5, RPS6, RPS7, RPSA, RPUSD4, RRP1, RRP15, RRP36, RRP8, RSL1D1, SERBP1, SND1, SNW1, SPOUT1, STAU1, STAU2, TFB2M, TNRC6B, TRMT10C, TRMT1L, UBAP2, UNK, UPF1, UTP11, UTP18, UTP20, UTP3, YTHDF2, YTHDF3, ZC3H7A, ZCCHC17, ZFP36, ZFP36L2

Column: mmc5.xlsx-Group8_Blue-names
Genes (9): EEF1D, EIF2S1, EPPK1, MAP4, PFN1, POLR2B, PPIB, RPS16, YWHAZ

Column: mmc8.xlsx-vRIC_interactors_24hpi-Gene_name
Caption: includes studies using RNA interference (RNAi), CRISPR-Cas9, and haploid line screens for 36 viruses (**Table S7**)  Table S7. RBP potential for regulatory roles in virus-infected cells, related to Figure 7List of RBPs reported in this study linked to the genome-wide screens that have reported their involvement in virus infection
Genes (67): ANXA1, ATXN2L, BICC1, CAPRIN1, CPEB4, CSDE1, DAZAP1, DDX1, DDX3X, DDX6, DKC1, DMD, EIF3A, EIF3C, EIF3D, EIF3G, EIF4B, EIF4H, ELAVL1, FMR1, FUBP3, FXR1, G3BP1, G3BP2, HDLBP, HNRNPA2B1, HSP90AB1, HSPA5, IGF2BP1, IGF2BP2, IGF2BP3, LSM14A, MBNL1, MPHOSPH10, MSI2, MTHFSD, MYBBP1A, MYH9, NUCLEOLIN, NUFIP2, OASL, PABPC1, PABPN1, PCBP1, PKM, PTBP1, RAN, RBM3, RBM47, RBMS1, RO60, RPS2, RPS3, RSL1D1, RTCB, SF3B2, SND1, SNRPD2, SRP14, SYNCRIP, TIAL1, TSLIG3A, UBAP2L, USP10, WDR43, YBX1, ZNFX1

Column: mmc8.xlsx-cRIC_Upreg_24hpi-Gene_name
Genes (77): ABCF2, ANXA2, C11orf68, CAST, CHLSN, CPSF6, CSDE1, CSTF2T, CTTN, DDX1, DDX3X, DDX42, DDX5, DDX60L, EEF1G, EEF2, EIF3G, EIF4A3, EIF4B, EIF4E, EIF4H, EZR, FMR1, FUBP1, FUS, FXR1, GSPT1, H2AC14, HNRNPA1L2, HNRNPA2B1, HNRNPD, HNRNPH1, HNRNPK, HNRNPUL1, HSP90AB1, HSPA6, KHDRBS3, MDH2, MYH9, NCBP3, NONO, NXF1, PABPC1, PPIA, PPIG, PTCD1, RAMAC, RBM15, RBM3, RBM39, RBM47, RBM8A, RBMX, RPL17, RPL35, RPLP0, RPS12, RPS28, SAFB, SAP18, SON, SPATS2, SPEN, SQSTM1, SRRT, SRSF7, SRSF9, TNPO2, TRIM25, TRIM56, VARS1, YTHDC1, YWHAZ, ZC3H14, ZC3H8, ZNF622, ZNFX1

Column: mmc8.xlsx-cRIC_Downreg_24hpi-Gene_name
Genes (90): ANKRD17, BICC1, BOP1, CCDC124, CNOT1, CPEB4, CSTF3, DDX10, DDX6, DHX8, DKC1, DSC3, EIF2S1, EIF3C, EIF3D, EIF3E, EIF3L, EPHB6, ESRP1, FASTKD2, FCF1, G3BP2, GIGYF2, GJB7, HDLBP, HELZ, IGF2BP1, IGF2BP2, IGF2BP3, IMP4, LARP1, LAS1L, LSM14A, MAP3K20, MAP4, MBNL2, MEX3D, MPHOSPH10, MRM1, MRPL3, MRPS5, MTDH, MYBBP1A, NCOA5, NSA2, PES1, POLR2A, POLR2B, POLRMT, PPAN, PYM1, QKI, R3HDM1, RC3H1, RPF2, RPL24, RPS10, RPS11, RPS14, RPS15, RPS15A, RPS16, RPS18, RPS19, RPS2, RPS20, RPS24, RPS26, RPS27L, RPS3, RPS5, RPS6, RPS7, RPSA, RSL1D1, SERBP1, SND1, SNW1, STAU2, SUPT6H, SYNCRIP, TNRC6B, UBAP2L, UNK, USP10, UTP11, UTP20, YTHDF2, YTHDF3, ZC3H7B
